Paper: PMC9930257
Source: Rummagene, which extracts columns of genes from supplementary tables. Genes are given as human symbols even where the study used another organism, and not in the table's order.

Column: 40246_2022_Article_448.nxml--TF
Caption: The CREM regulon showed the highest active score (Fig. 2E) in preosteoblast-S**1**  Motif information in CREM, FOSL2, FOXC2, RUNX2, and CREB3L1 regulonsIL6CXCL3LIFISG20ABL2MTUS1ATP1B3CH25HEGR3HEYLIRX3NR4A1NR4A3PDE4BPDE4DPIM1RGS2DLG5EFNA1SMAD7SNAI1HEY2JAG1SEMA7AWNT4MEF2CMEPEPDGFCVDRCOL1A1SPNS2PHOSPHO1
Genes (5): RUNX2, FOXC2, CREB3L1, CREM, FOSL2

Column: 40246_2022_Article_448.nxml--Target_gene
Genes (32): NR4A3, SNAI1, DLG5, WNT4, VDR, NR4A1, EFNA1, PHOSPHO1, MTUS1, ABL2, IRX3, PDGFC, SMAD7, PDE4B, MEF2C, PDE4D, RGS2, ATP1B3, COL1A1, IL6, CXCL3, JAG1, MEPE, PIM1, SEMA7A, HEY2, LIF, ISG20, CH25H, EGR3, HEYL, SPNS2
